Source: Rummagene, which extracts columns of genes from supplementary tables. Genes are given as human symbols even where the study used another organism, and not in the table's order.

Genes (47): AAK1, ADARB1, AFG2A, AFTPH, ARHGAP30, BCL9, BMP2K, CEP78, CTCF, CTU1, CX3CR1, DDAH2, DDX41, DGLUCY, ETS1, FLAD1, HARS2, INPP5D, IRAK1, JAK1, KIAA2013, KLHL42, KPNA3, LTBP1, MGST3, MRPS27, MTMR9, NOL9, PDE1C, PGPEP1, PI4KA, PPP1R12A, PPP2R2D, PRPF39, RRP12, SCFD1, SLC66A3, SMC3, STAT3, TBC1D22A, TFCP2, TOR4A, TYK2, UBA6, UBR4, ZAR1L, ZNF490
Column: EMS178742-supplement-Proteomics_Table_2.pdf-0-Unnamed_0

Genes (51): AGO1, AGO3, ARFGEF1, ARFGEF2, BTG2, C1orf116, CASP8, CCNL2, CDA, CNP, DENND1C, DIP2B, DOCK8, ERP44, EWSR1, FMR1NB, GBF1, GLTP, GSR, HERC1, HERC4, IRAK3, KPNA1, LAPTM5, LRRC8A, MAP3K6, NCAPD2, NDOR1, NME7, OAS3, PBRM1, PSMC5, RALGAPB, RASA1, RBM26, REEP5, RNF213, RNF216, RUFY1, SEC24D, SERPINB8, SRI, SYNE2, TP53BP1, TRADD, UVRAG, XPO7, XPOT, ZC3HAV1, ZNF319, ZZEF1
Column: EMS178742-supplement-Proteomics_Table_2.pdf-1-CAPZA1

Genes (52): AAMDC, ANKRD28, C1orf122, CAPN2, CLTB, CSE1L, DCTN4, DDB2, DENND1C, DLST, FLNC, FYCO1, GCC2, GSK3A, HACE1, HK3, HMOX2, HNRNPK, HSDL1, IL7R, LTA4H, LYPLA2, MMS19, MPND, MTPAP, NAA30, NACC1, NBEAL2, NMD3, NOL11, PANX1, PLOD3, POP1, PPID, PTPN7, RABGGTA, RERE, RFC1, RNF213, SIPA1L3, SNX6, SUGP2, SYNE2, TPP2, TRIP12, TUT4, USP16, VDAC2, VTA1, WDR48, XRN2, ZNF428
Column: EMS178742-supplement-Proteomics_Table_2.pdf-2-INO80

Genes (52): ACADVL, AFF4, ANK1, AP3D1, ATP9B, DAXX, DIAPH1, DNAJC13, EPPK1, FDXR, FLNA, G3BP2, GCA, INTS10, KIAA0930, KPNA3, LTBP1, NMRK1, NOSIP, NUP98, ODF2, PDK1, PEA15, PLCG1, PRKDC, PSMD14, PUS7, PWWP2B, QTRT2, RAVER1, RPAP1, RPRD1B, SDR9C7, SH3BP1, SLC25A3, SMAD5, SNX4, SRRT, STRIP2, SURF6, TPP1, TUBGCP3, TUT7, TYMP, UBE3C, UBXN6, WDFY4, WDR43, ZC3HAV1, ZC3HAV1L, ZEB2, ZMYM3
Column: EMS178742-supplement-Proteomics_Table_2.pdf-4-FAF2

Genes (51): C2CD5, CAPN2, CSE1L, CTSS, DBR1, DNPH1, ECPAS, EIF3CL, ERP44, GOLGA2, HDLBP, HERC1, INF2, INTS6, IPO5, IQGAP1, IRS2, LRRFIP1, MDN1, MTA1, MTREX, MYCBP2, NLRC3, NUP153, NUP205, NVL, PCNT, PDS5A, PHGDH, POLR1A, PSMC1, RANBP10, RBM6, RFC1, RLIG1, RNF213, RPL10A, SACM1L, SETX, SH3GL1, SNAP23, SP140, SP140L, SPTB, TELO2, UBE2K, WDR26, ZMYM3, ZNF276, ZNF638, ZYX
Column: EMS178742-supplement-Proteomics_Table_2.pdf-6-SHMT1

Genes (52): ANKFY1, ATRX, BAZ1B, CCT3, CDK10, CPSF4, CUL4A, CUL4B, DDX17, DOCK8, DTNBP1, EHBP1L1, EIF4E, EPRS1, GATB, GCLC, HGH1, IPO9, JAK3, KANSL3, LPCAT1, MAF1, MALT1, MICALL1, NADSYN1, NARS1, NELFA, NELFCD, NHLRC2, OAS2, OSTF1, PAXX, RIN2, RNF213, RNH1, RPRD1A, SMARCA2, SNX30, SNX9, SP140L, TJP2, TOP2B, TRAPPC8, TRIM14, TRIM4, TRIO, TTC32, USP34, VCAN, WNK1, ZBTB7A, ZNF8
Column: EMS178742-supplement-Proteomics_Table_2.pdf-7-SP140

Genes (51): ANKRD39, AP1G2, ARHGEF6, BIRC3, CLTC, CRLF3, CSE1L, DIDO1, DNM1L, DYNC1H1, FBXL2, FBXL20, GATD1, GCN1, GOLPH3, GP5, GPATCH1, HAUS6, HBD, HERC2, HUWE1, IFIH1, IPO5, KARS1, LAP3, LDHD, LPCAT1, MRPS18A, MTHFD1L, NCDN, NRBP1, OARD1, P2RX7, PIGA, PLEKHM2, PLXNB3, PPID, PPP1R3D, PPP2R5C, PPP2R5D, RPAIN, TAF1, TAF6, TNRC18, TRABD, USP14, VPS18, WASHC5, ZFAND5, ZFYVE16, ZNF746
Column: EMS178742-supplement-Proteomics_Table_2.pdf-8-COG4

Genes (50): AHCYL1, ALOX12, ANKRD16, ARHGAP21, ARIH1, ASAP1, BTAF1, BYSL, CKAP5, COQ9, DCTN4, DIAPH1, EHD4, ENDOV, EPRS1, FBXL2, GTF3C1, HOOK3, INTS8, IQSEC1, KIF1B, KIF5B, LZTR1, MRPS18C, MRPS31, NME2, PPP2CB, PPP4R1, PSMD5, PTK2B, PTPN9, RABGAP1, RECQL, RPL34, SCML4, SEC23B, SHPK, SUPT4H1, SZT2, TLN1, TMEM209, TMF1, TP53BP1, TRIM14, TRUB1, TUBA4A, TUBGCP4, UNC13D, XAB2, ZBTB7B
Column: EMS178742-supplement-Proteomics_Table_2.pdf-10-WARS

Genes (52): APAF1, ARHGAP27, ARMH3, CDK7, CEP152, CLPX, DCAF1, DCAF7, DDB1, DDB2, DHX9, DNAJA2, DYNC1H1, GRK2, HEATR5A, HERC2, HGS, HYCC1, IFIH1, ILK, LRSAM1, LYPLA1, MARCKSL1, MOV10, NAGK, NDUFS2, NOC2L, NSUN2, NUBP2, NUP98, PACS2, PACSIN2, PAXIP1, PEBP1, PHKB, PSTPIP1, PTGES3, PXN, RRP7A, RUFY1, SEC61A1, SH3GL1, SNRNP200, SSU72, SYNE2, TARBP1, TECPR1, TEP1, TRRAP, UBE2O, USP4, WDR59
Column: EMS178742-supplement-Proteomics_Table_2.pdf-11-CD14

Genes (51): ACAP1, ADK, APAF1, APBB1IP, ARHGEF6, ATAD5, BORCS6, BTLA, CCNY, CEP128, CTDP1, DNAJC21, DTX3L, EPHX2, FCGRT, FHL1, FHL3, FNDC3A, GNB4, GOLGA3, HSPBP1, INPP5D, KPNB1, LZTR1, NCOR1, NISCH, NTAN1, PCBP1, PLEK, POGZ, PPP1R7, PRDX5, PUS1, RALGAPB, RARS1, RASAL3, RFC5, RFK, RPS5, RUVBL1, SLC26A6, SMPD4, SP1, SUZ12, TBXAS1, THOC2, TTC4, VPS11, VPS51, ZFP36, ZNF428
Column: EMS178742-supplement-Proteomics_Table_2.pdf-12-SETX

Genes (51): ADSL, ALDH16A1, ARHGAP25, BAIAP3, BAZ1A, BCAS2, BLVRA, CARD6, CARMIL1, CYFIP2, ELP6, GEMIN5, GGCT, GLMN, GTF3C4, HBS1L, INTS1, LARS1, LRPPRC, MATR3, MIIP, MVB12A, NDUFV1, P4HB, PGPEP1, PHC3, PHF3, PITRM1, PLCG2, PLEC, PTAR1, PTPA, PUM1, PUM2, RBM33, RNASEH2B, RPS6, SCP2, SEPHS2, SLC15A4, SLC25A20, SMARCD1, SP140, SRP14, STXBP2, TENT2, TRPV2, TTLL12, UBR1, YWHAZ, ZFYVE26
Column: EMS178742-supplement-Proteomics_Table_2.pdf-13-COPS4

Genes (52): AAK1, AGFG2, AP2A1, ARHGAP27, ARHGAP35, ARHGEF6, BTBD9, CAND1, CAPN2, CMIP, CUL4A, DDX42, DUT, EPC1, EPG5, FERRY3, GDPGP1, GMIP, HBB, HEATR5B, IQGAP2, KLHL27, LRCH3, NBEAL2, NCF2, PACSIN2, PLCG1, PRPF39, QNG1, RPS8, SF3B6, SIRAL1, SIRT1, SIRT2, SLC25A20, SLFN14, SPG11, SUPV3L1, TBC1D10C, TCERG1, TNFAIP8, TNPO3, TOP3B, TRAPPC14, TTI2, UBE2O, UBE2Z, USP16, VPS51, WASHC4, YY1, ZNF646
Column: EMS178742-supplement-Proteomics_Table_2.pdf-14-INTS1

Genes (51): AP2A1, AP2A2, ARHGEF6, ATXN10, CAPN7, CDK5RAP3, CIAPIN1, CNST, COPG2, COQ10A, CTBP1, DENND10, DHX30, DMXL2, EXOSC10, FARSA, FBN1, FIG4, GET3, GP5, GSTM3, GTF3C1, GTSF1, HDLBP, HIRIP3, HK3, IMP3, INPP4A, IPO5, KMT2A, LIMD2, MAP3K2, MIS12, NAT10, NUP214, PDXDC1, PIK3CD, PPP6R1, PTPRC, RABEPK, RCHY1, SART3, SMARCC2, TRIM24, TRMT61B, UBN1, USP9X, ZCCHC8, ZNF267, ZNF638, ZNF836
Column: EMS178742-supplement-Proteomics_Table_2.pdf-15-GNPAT

Genes (51): ACIN1, AFG2A, AIP, ANKFY1, BAG5, BTAF1, CAND1, CCT4, CDK5, COPG2, CTBS, CYFIP1, CYFIP2, DDX10, DNAJC14, EDC3, FANCD2, FASN, GART, GIT2, GLO1, GPSM1, GSPT2, HBS1L, IDH3G, INTS4, IRF8, KIF21B, LRWD1, MYO1G, MYO9B, NAT10, OPHN1, PELO, PPP6R3, PRPF6, RCCD1, RPL7A, RTN4, SLC25A5, TBL1X, TGFB1I1, THUMPD1, TNRC6B, TRIM22, TRPS1, TWF2, UBA1, URB2, VEZF1, ZBTB7B
Column: EMS178742-supplement-Proteomics_Table_2.pdf-18-SEC24C

Genes (52): ANKFY1, ANKRD27, ARHGAP1, BANK1, BKGD, BRCC3, C1orf198, CLASP2, COG3, CRIPT, CSE1L, CSK, CTCF, CUL2, DDX3X, DDX3Y, DEPDC5, DGKA, DOCK8, ECI2, ENG, ERCC3, EXOC4, HK2, LONP1, MIB2, NAPRT, NEDD9, NFKBIA, ORC3, P4HA1, PAPOLA, PARG, PDS5B, PHF3, PLCH2, PLEC, POLR2A, RICTOR, RNF123, RPL37A, SH3BP1, SIRAL2, SKP1, SSRP1, SYNE1, TBCK, THOC5, TRIM33, UBE3A, VKORC1L1, ZMYM3
Column: EMS178742-supplement-Proteomics_Table_2.pdf-19-HECTD1

Genes (51): ACTR10, ADCK1, ALDOC, APAF1, ATP2C1, CCT5, CHD3, CIC, CNOT1, CUL2, DCP2, EEF1B2, F8A3, FBXL6, FDPS, FOCAD, FUS, GNB2, HAAO, HAVCR2, IDH3G, INO80, INTS13, INTS2, IPO11, IPO5, LCP1, LRCH3, MANBA, MBD4, NCAPG2, NCF2, NUP188, PCBP1, PRG2, RAB3GAP2, RBM17, RNASEH2C, RNF213, SAMHD1, SHC1, SMARCC1, SRRM2, SYNE2, TLN1, TNFAIP3, TRIM28, UBR5, UGGT1, VPS26C, ZEB2
Column: EMS178742-supplement-Proteomics_Table_2.pdf-20-PDS5A

Genes (52): AKAP11, ATOX1, BAZ1A, BOLA2B, CAPN2, CARMIL2, CUL4B, CYFIP2, DDX3X, DDX3Y, DOCK8, EIF2B5, ERCC4, EXOC5, FBXL4, FOXK1, GCLC, GPSM3, IARS1, KMT2D, LPP, LY75, MCM3AP, MCM5, NEDD9, NUP205, PI4KA, PITRM1, PPP6R2, PREX1, PSMD1, RESF1, RPL3, SART1, SEC24C, SEPHS1, SETDB1, SKAP1, SKIC3, TARBP2, TBC1D2B, TBK1, TLN1, TRIP12, TTC9, UBA5, UNC45A, VAV1, VPS18, WRAP73, ZC3HAV1L, ZMAT2
Column: EMS178742-supplement-Proteomics_Table_2.pdf-21-EXOSC7

Genes (51): AGPAT1, ALDH1L2, AP4B1, APBB1, ARHGAP25, ATPAF1, CKAP5, CMIP, COPS6, CRBN, CUL3, EFR3A, ELOC, ETFA, FERMT3, GCNT1, GIT1, GIT2, GPATCH8, HEATR1, HSP90AB1, INPP5K, INTS6, INTS6L, IRAK3, LRCH1, MYH9, OTULINL, PDHA1, PLAU, PPA1, PPP2R5A, PPP2R5C, PPP2R5D, PRDM10, PRKDC, RFC5, SAE1, SIK3, SNRNP40, STAT3, TBXAS1, TRIM25, TUBGCP3, UNC13D, UPF1, USP34, VTA1, WAPL, WASHC5, ZMYM3
Column: EMS178742-supplement-Proteomics_Table_2.pdf-22-SERPINB6

Genes (50): ANKHD1, ARHGAP4, ARID1B, ATG7, BRPF1, CCZ1B, CKAP4, CYP20A1, GRK3, GTF2B, JAK1, KTI12, LCP1, LRBA, LRRC14, MBD1, NCALD, NIFK, NLRC5, NSD3, PDXDC1, PHF6, PLEC, PMS1, PPP4R1, PTK2B, RANBP2, RASGRP4, RAVER1, REL, RNF213, RNF31, RRP12, SAAL1, SRSF1, STAMBPL1, SULT1A3, TARBP1, TARDBP, TIGAR, USP34, UVRAG, VASP, VPS35L, VPS4A, VPS54, VWF, WASL, ZHX3, ZZEF1
Column: EMS178742-supplement-Proteomics_Table_2.pdf-23-FAM129B

Genes (52): ACAA2, AGK, AKAP13, ALDH1A1, ANKRD50, AP2A1, AP2A2, ARHGEF6, CCDC88A, DDX27, DDX54, DIP2A, DR1, DUSP7, EDC4, FGD4, G6PD, HK3, IFI16, IKBKB, KLRD1, LDHB, MKLN1, NAA50, NCBP1, NFKBIB, NLRC3, NMD3, NOS1, OSGEP, PCCB, PDE4DIP, PDS5A, PHAF1, PHF6, PLAA, PSMC2, RANGAP1, RCC2, RIN3, RNF31, SLC25A11, SMC2, STAT1, TPP2, TRAPPC10, TSLIG3A, TXNDC5, UBA3, UBN1, USP40, ZNF609
Column: EMS178742-supplement-Proteomics_Table_2.pdf-24-ELAC2

Genes (52): ALDH6A1, ANKRD54, ARHGAP9, BORCS6, BPTF, C17orf75, CARD6, CBX8, CCDC97, CDKN1C, CLASP1, CTBP2, CTPS1, DBNL, DOK3, EIF3B, EPHX2, FHL2, GCN1, HEATR5B, KIFAP3, L3HYPDH, MBD1, MINDY1, MROH1, MRPL58, NCAPD3, NOP58, NSD1, NSL1, NT5C, PPTC7, PRPF6, RAI1, RAVER1, RIC8A, RPS6KA5, SEC24D, SH3PXD2A, SIK3, SYK, SYNE1, TAP2, THOP1, TRANK1, TRIM24, TTC1, UBR4, VPS18, VPS36, VPS8, ZMYM3
Column: EMS178742-supplement-Proteomics_Table_2.pdf-25-BCR

Genes (51): ACIN1, ACSL1, BACH1, COG1, CRBN, CSNK1A1L, CYLD, DAPP1, DICER1, DYNC1H1, EEA1, EHD1, ELOF1, FAM120B, FES, FHL1, FKBP5, GAB3, GNB4, GNL3, HECTD1, INF2, IST1, LCP2, LRPPRC, MRPL16, N4BP1, NUP153, NUP160, POLA2, PPP5C, PRKDC, PSMA5, PSMD1, PSMD6, RASAL3, RNF213, SENP1, STK10, STUB1, STXBP3, TBC1D13, TBL2, TCP11L1, TYK2, UBE2Z, UNC45A, WDR46, YWHAQ, ZC3H7B, ZW10
Column: EMS178742-supplement-Proteomics_Table_2.pdf-27-NELFB

Genes (51): ACLY, ACSL3, BAZ1A, BROX, C4B, CDC123, CLASP2, CRBN, DENND1C, DOCK8, GCLC, GSTP1, ITPR1, KMT2D, KPNA1, KPNA5, KPNA6, LRWD1, MACF1, MASTL, MDN1, METTL26, MYCBP2, NCBP1, NFATC2, NIBAN2, NLRC5, NPAT, NUDT7, OVCA2, PAIP1, PBRM1, PCNA, PHF6, PLS3, POLG, PTBP3, RABGAP1, RABGGTB, RAP1GDS1, RNF146, RPL37A, SHC1, SKIC2, SMG1, SRBD1, SYMPK, SYNE1, TNS3, TRIM14, VWA5A
Column: EMS178742-supplement-Proteomics_Table_2.pdf-28-RAB3GAP1

Genes (50): ALS2, ARHGAP9, ATG3, ATM, CHERP, COPE, DDX39A, DDX42, DDX6, DERA, DYNC1H1, EIF3K, FAM120B, G6PD, GALK1, GNL1, GPATCH8, GTF3C4, HNRNPL, HSDL2, HSPA1B, HSPA6, IFIT2, INPP5D, IPO8, ITGAL, KIF21B, MCF2L, NAPRT, NEK6, NELL1, NUP85, PANK4, PDCD2, PEX19, PNO1, POLR2B, PRDM10, RASA2, RRBP1, SCAMP4, SEPTIN5, SIGLEC14, SLC25A13, TBCD, TLN1, TRAPPC11, TUBB2B, VPS28, WDFY4
Column: EMS178742-supplement-Proteomics_Table_2.pdf-29-PRDM10

Genes (52): ARID1A, ARIH1, ARNT, ATM, BCL11B, BOD1L1, CASP2, CCT3, CDK5, CPOX, CRIP1, CXXC1, EPRS1, FASN, GEMIN5, GTF3C5, HDIP1, IQSEC1, LRCH4, MED1, MEFV, MON1B, NAA15, NAA25, PFKL, PNKP, PXN, RAE1, RANBP1, RIN1, RNF213, RXRB, SGTB, SLC25A4, SNRNP200, SPG11, TANGO6, TCF20, THBS1, TOP2B, TRAF7, TTC4, TXNL4B, TYK2, UBR1, VCL, VMAC, VPS35L, WDR89, YARS1, YRDC, ZC3HC1
Column: EMS178742-supplement-Proteomics_Table_2.pdf-30-RPS6KA1

Genes (51): ADAR, AKAP13, ARCN1, ARID1B, BTK, C1orf116, CDC23, COPB1, COPG1, COQ8A, CYB5R1, DGKA, DHX9, ECPAS, EIF3F, ELOB, ERAP1, ERCC2, ETFA, FBXO7, FKBP4, GAPVD1, GEMIN4, HECTD1, HECTD3, HPS3, IKZF1, IMPACT, IRAG1, IVD, KDM4B, LETM1, MVP, NAIP, NBEAL2, NIBAN1, PIK3CD, PLCL2, POLR2B, PREP, PSMD1, PTK2B, RFC5, RNF2, SLC25A16, TXNDC9, VIRMA, VTA1, WBP4, XPO5, ZNF77
Column: EMS178742-supplement-Proteomics_Table_2.pdf-32-MYO1F

Genes (51): ABRAXAS2, ACOT2, ATP13A1, ATP5F1A, BDH1, BIRC6, CAMKK2, CBR3, CDA, CHUK, CKB, CNTRL, DIAPH1, EML4, EZR, GCN1, GIMAP1, HDAC9, HENMT1, HMGCS1, HSPA9, ITFG2, ITGB1, KIF4A, KPNA3, LRPPRC, MAEA, MAN2C1, MBD1, MED15, MLYCD, MORC2, MYO9B, NOL11, NR3C1, NSUN5, PDCD4, PDHA1, PPP2R1A, PPP2R1B, PRKDC, RELB, RNH1, SYNCRIP, TAF8, TTC39C, UBE4A, USP9X, YWHAH, ZMYM4, ZNF598
Column: EMS178742-supplement-Proteomics_Table_2.pdf-35-CTPS1

Genes (52): AGO2, ALOX5, AP2A1, ARFGAP3, BLK, C1orf50, CCT5, CKAP5, COPA, DIAPH1, DPP8, FES, FYB1, HK3, INPP1, INTS1, IRF2BP1, IRF3, LDHB, LIG3, MAP4K1, MROH1, MSH2, MTMR3, ORC5, PARK7, PDLIM5, POLR2B, PPFIBP2, PTPN6, PXN, RAB29, RABL2A, RERE, RGP1, RGS14, RNF113A, RNF213, RPL7, SEPTIN1, SHMT2, SMCHD1, STK16, TBCE, TDRD7, TEP1, TES, TUBB2B, XAB2, XPO1, XRCC4, YARS1
Column: EMS178742-supplement-Proteomics_Table_2.pdf-36-ANPEP

Genes (51): ABCB8, ACTB, ALDH7A1, ALDH9A1, AP2A2, ARPC1A, CANX, CASS4, CDC37, CHD9, CRTC2, CRYZL1, DCTN1, DOK1, DYSF, FSCN1, GCN1, GPD2, GSK3A, GSK3B, HAUS5, HNRNPLL, IFT74, IPO4, IQSEC1, KLC1, KPNB1, NFATC2, NLRC4, NUP153, PARP10, RALGAPB, RBM22, RMND5A, SARS2, SEPTIN9, SGTA, SOS2, SUFU, SURF2, SWAP70, TACC3, TAF5L, TASP1, TDP1, TLN1, TNFAIP3, USP28, USP48, WARS1, ZC3HC1
Column: EMS178742-supplement-Proteomics_Table_2.pdf-37-RPP30

Genes (50): AASS, ALDH9A1, ANXA2, AP4B1, ATXN10, BIRC6, BTK, CCDC93, CMSS1, COPB2, CS, CYFIP1, CYFIP2, DGCR8, DHX40, FLNA, GSAP, HSPA4, HSPH1, JAK3, KARS1, KMT5A, L2HGDH, LYST, MGLL, MROH1, MRPS12, MTMR1, MYBBP1A, MYO1F, NARS1, NEK9, NUP160, PADI2, PRRC2C, PTPA, SCAI, SNX5, SYMPK, TASOR, TLNRD1, TLR1, TNPO1, TP53BP1, TRIM14, TXN, UBE4A, WDFY4, WRNIP1, YWHAZ
Column: EMS178742-supplement-Proteomics_Table_2.pdf-38-NIP7

Genes (51): ABCF1, ADD1, CDIN1, CHORDC1, CMPK2, COPB1, CUL2, DOCK8, DPP3, DYNC1H1, EHBP1L1, ELAC2, EXOC6, FAM168B, FHIP2A, FRMD8, IFRD1, LGALS3, MAP3K2, MLYCD, MYO1G, NDUFA10, NLRC5, NUB1, NUP160, OTULIN, PACS2, PAPPA2, PARP9, PIK3CB, PLEKHO2, POLRMT, PPP1R14A, PUS1, RANBP6, RIPOR2, RNF31, RNH1, ROCK1, RPS2, RPUSD3, SEPHS1, SPATS2, SSNA1, TASOR2, TES, TLN1, TMEM63A, TRABD, YDJC, ZNF600
Column: EMS178742-supplement-Proteomics_Table_2.pdf-39-PRPF6

Genes (52): ABHD5, ACTR5, AHNAK, AIMP1, AP1G1, ARID2, BANP, BCOR, CDC42BPB, CDC50A, CDKN1B, CLU, DYNC1H1, EEA1, ELP1, ERCC5, FLNB, GAPDHS, HCFC2, HUWE1, IMPDH1, KIF21A, LYPLA2, METTL2A, NAA10, PDIA5, PGGT1B, PPP2R5C, PPP2R5D, PPP2R5E, PRKCH, PSMD12, PSME4, RAB3GAP2, RIC1, RIN3, RPS8, SART3, SHOC2, SMARCC2, SP4, STK24, SURF4, TAPBP, THEMIS2, TRAFD1, UBN1, UBR5, VPS35, VRK1, ZNF428, ZNF676
Column: EMS178742-supplement-Proteomics_Table_2.pdf-41-IL7R

Genes (49): AGFG2, ARFGEF2, ARHGAP30, ARHGAP45, CYLD, DBNL, DDX24, DYNC1H1, ERCC3, GMFB, GOLGA3, GPX1, HNRNPD, HUWE1, IDH3B, KCTD18, LCK, LMF2, LRPPRC, LRRC41, MARF1, MCM3, MMRN1, MMS19, MOSPD2, NDUFA7, NUP155, PCCB, PGP, PURB, RANBP2, RANGAP1, RCSD1, RELA, RIC1, RIPOR2, RPS4Y1, SCYL2, SRP68, SRRT, SRSF9, ST13, STK39, TBC1D1, TNFAIP2, TNPO1, UBR4, UBXN7, WIZ
Column: EMS178742-supplement-Proteomics_Table_2.pdf-42-TSTD1

Genes (51): AKAP13, ARHGAP6, ATM, ATP2A2, BSPRY, CCNL2, CHM, CIAO3, CNBP, DAGLB, EIF2B4, ETFB, EXOC8, GGA2, HECTD4, HNRNPK, HPCAL4, IQGAP1, IRAK3, ITPA, KBTBD11, LPP, MACROH2A1, METTL18, NEK9, NT5DC1, NVL, PAPSS1, PAPSS2, PCBP2, PDXP, PITPNC1, PXN, RANGAP1, RASGRP2, RFT1, RXRA, SENP1, SHARPIN, SSU72, SYNE1, SYNE2, THOC5, TRAPPC10, TSLIG3C, UBA1, UBR4, USP34, USP48, VAV1, VRK3
Column: EMS178742-supplement-Proteomics_Table_2.pdf-45-ECHDC1

Genes (51): AASS, ACAP2, ATG7, BCL11B, BOP1, CEP131, COLGALT1, DOCK10, DPP3, EEF1A1, EIF1AD, EML3, EXOC2, EXOC7, EXOSC7, FAHD2B, FNTA, GALE, GAPVD1, GPRC6A, HEATR3, HECTD1, HECTD3, HIVEP2, KDM1B, MED19, METTL3, NIPBL, NSUN2, PIK3R1, PPP6R2, PRMT2IP, PTGES2, RAVER1, RHOF, RNF213, RSBN1, S100A11, SCYL1, SLC25A6, SPTY2D1, SYTL3, TTLL12, UBE2Z, UBR5, UNK, USP16, VAC14, VPS50, WDR26, ZBTB40
Column: EMS178742-supplement-Proteomics_Table_2.pdf-48-CSRP1

Genes (51): ACACA, ADD1, BCL7B, CASP2, CDK5RAP3, CNOT1, COQ10B, COQ8A, CTU1, DGCR8, DYNC1LI2, EIF2B3, EIF3D, EML4, EPHX2, FBXL3, FN3KRP, FNDC3A, FTH1, GFPT1, GSDMD, HBB, IFNAR2, IQSEC1, LPP, MAFK, MCM3AP, NAE1, NIPBL, OSGEP, PLEC, PML, POLD1, PRKCG, PRPF19, RGP1, RPL3, SLC25A1, SNRNP200, SPATA13, TBCB, TEX264, THOC2, TLE3, TPST2, TRABD, TRRAP, VIRMA, WDR1, WDR70, ZNF148
Column: EMS178742-supplement-Proteomics_Table_2.pdf-49-CASP7

Genes (51): ABCD1, ADCY7, AHCTF1, AKAP13, ANXA1, ARHGEF1, ARHGEF7, CTR9, CUL2, DDX41, DENND3, DOCK9, EEF2, EIF3M, FASN, FASTKD3, GNB2, HADHB, HEATR3, HEATR5A, HERC2, IPO7, MRPS18B, MYCBP2, MYO1G, OSBPL5, OSBPL8, PARP14, PDLIM1, PIKFYVE, PLEK, PLPP6, PPA2, PPP1R3D, PRKDC, RALGAPA1, RANBP2, RBBP6, SPART, SPTB, SRSF1, SUCLA2, TCOF1, TOMM70, U2AF1, UBE3A, UBL5, UPF3B, VCPIP1, WDFY3, ZFAND6
Column: EMS178742-supplement-Proteomics_Table_2.pdf-51-PDCD6IP

Genes (51): AFG2B, AK2, ALDH16A1, ARV1, ASPSCR1, ATM, BIRC6, BRAF, CDK11B, DARS1, DNMT1, DUSP3, FASN, GATAD2B, GMPS, HARS2, HNRNPK, KPNA4, L2HGDH, LARS1, LIMS1, LRRC40, MAPKAPK3, MOCS3, MYCBP2, NSUN5, OLA1, PIK3CA, PKNOX1, PNPLA6, RAB27A, RAB3GAP1, RAD50, RNF213, RPS17, SCAF8, SQSTM1, SUGT1, SUV39H2, TBXAS1, THEMIS2, TRIP13, TRPV2, UBE2I, VPS53, VSIR, WDR33, WDR37, YY1AP1, ZFP64, ZNF174
Column: EMS178742-supplement-Proteomics_Table_2.pdf-52-HERPUD1

Genes (52): AKR1B1, ANKRD44, AP3M1, ARHGEF7, ATM, ATP6V1C1, CASP4, CNOT2, CSTF2T, DENND4B, DTX3L, ECHS1, ERI3, ERMP1, ETFA, FES, FRY, GFM1, GMIP, HNRNPL, IDH2, IKBKB, IRF8, ITPRIP, LASP1, MAP3K3, MED13, MTHFD1, NAGK, NBEAL2, NFX1, NLRX1, OPA3, PDCD6IP, PRKCA, PRKCB, RFC3, RNF213, RRBP1, SDCBP, SMCHD1, TAF12, TEP1, TGFB1I1, THNSL1, TRAF5, UBE3B, USF1, UTRN, WDR11, ZDHHC6, ZMYM2
Column: EMS178742-supplement-Proteomics_Table_2.pdf-55-BMS1

Genes (50): ABL1, AGAP2, AGPS, AP1B1, BANK1, BRAP, CES1, CNP, COPS4, CRTC3, DCXR, DDX49, DOCK8, ELMO1, ELP1, FADD, FHL1, GMEB2, GNL3L, HNRNPM, IFI16, INPPL1, MATK, MRI1, MTFR1L, MTHFD1L, MVB12A, NBEAL2, NCK2, NSF, OAS3, PCIF1, PDE12, PHF5A, PPIL2, RASA2, RNF213, SETD1B, SH3GLB2, SMC6, SP1, THOP1, TMPO, TRIM25, TRIM5, TYK2, UBE2N, USP10, VBP1, VRK2
Column: EMS178742-supplement-Proteomics_Table_2.pdf-56-ACTB

Genes (50): AFG2B, AKNA, BIN2, CAND1, CD53, CEP104, CHMP6, COPS6, CPT2, CYRIB, DICER1, FKBP15, GAPVD1, GDI2, GNL3, GPS1, GRK3, HADHA, HCCS, HEATR1, HNRNPU, HSPA4, LARS2, LRP1, MCM2, MYO18A, PDS5A, PDS5B, PFKP, PLEKHF2, PML, PPP2R5D, PRKAA1, RAB34, RAD21, RIOX2, RPL10, RTF1, SCFD2, SEC23B, SLC38A12, SRRT, STAM, SUPV3L1, TAGLN2, TWF2, UFL1, USP9X, USP9Y, YKT6
Column: EMS178742-supplement-Proteomics_Table_2.pdf-58-EIF3H

Genes (50): ADAT3, AKR7A2, APOBR, ATG9A, ATP13A1, BAG5, BIN2, BIRC6, CCT5, CUTC, CXorf38, DAGLB, DHX29, DTX3L, EIF2B3, FHL2, GEMIN7, GLS, GMEB1, GNB1L, KDM3A, MAP4K3, MATR3, MBD1, MIPEP, MKLN1, MVD, MXI1, NDOR1, PARP4, PDCD1, PLEKHM1, PLSCR1, PML, PSME1, PYURF, SIGIRR, SRSF5, SYNE1, THAP11, TLK1, TPM4, TRMT13, TRMT2A, TSC22D4, TUBA8, WDR70, ZC3H13, ZNF512, ZNF548
Column: EMS178742-supplement-Proteomics_Table_2.pdf-62-WDR7

Genes (50): ADH5, ATP1A1, ATP2B4, BCKDHB, BZW1, CCT4, CD99, DIS3, FAM3C, GPS1, IVNS1ABP, KPNA4, MACF1, MAP3K3, MARCHF1, MCCC1, MTMR9, MYLK, NBAS, NDUFB9, NIBAN1, NUP205, PAFAH2, PARP10, PDCD6IP, PDHA1, PDIA6, PRKDC, PTBP1, RENBP, RFC1, RNH1, RPF1, RPL10, RRP12, SLFN5, SMCHD1, SRRT, SUGP2, SYNE2, TAB1, TMEM120A, TNPO1, TRIM28, TRRAP, TUBA3D, TUBA8, TUBB1, VARS1, YWHAQ
Column: EMS178742-supplement-Proteomics_Table_2.pdf-63-PNPO

Genes (51): AGTPBP1, ARIH1, ATAD2B, CDK2AP1, COQ5, CPT1A, CUL4A, CUL5, DENND3, EPC1, EPC2, EVI5L, FGD3, FLNA, GNB1, GNB2, GNB4, GTF2H2, HTATSF1, IARS2, LCP1, MACF1, MARCHF7, NCF4, NCKAP1L, PARP14, PIK3AP1, PIK3CB, PIK3CD, PIK3R6, PLS3, POLR2D, PRKDC, PTPN12, RBM39, RNH1, SAFB2, SBF1, SECISBP2L, SYNE2, TBC1D13, TLN1, TRMT10C, UBE2O, UBE2R2, UBE4B, UBR4, UPF2, XPNPEP1, ZAP70, ZNF490
Column: EMS178742-supplement-Proteomics_Table_2.pdf-64-YTHDC2

Genes (51): AGPS, ALDH2, APOBR, ARFRP1, ATE1, BCAS3, BOLA1, C18orf32, CAPN7, CDK5, CNTRL, CYBB, DHX29, DOCK9, DST, FNDC3A, FYCO1, GAB2, GFPT1, GOLPH3, GOLPH3L, ILK, IPO9, LCOR, MAP4K1, MGA, MMAB, MROH1, NCOR2, NEK9, NUDT8, NUP62, PABPN1, PFKL, PIK3AP1, PIK3CG, PNKD, PPP1R18, PSMC4, RPS3, SCLY, SNX22, STIP1, SYMPK, TES, TSEN15, VAT1, VIRMA, VPS39, WDFY4, WDR81
Column: EMS178742-supplement-Proteomics_Table_2.pdf-66-BIRC6

Genes (51): AHCYL1, AKNA, ANKRD10, ATG16L1, ATG4C, BACH1, CARS1, CMPK2, CPSF1, CSTF2T, CTSB, CWF19L1, DGKA, DOCK8, EXOC2, FMNL2, FMR1, GALK1, GEMIN5, GOLGB1, HADHB, IBA57, KIF13B, MAPK1, MAPK3, MBD1, MDN1, MTMR12, NUMA1, NUP188, OGT, PARG, PEAK3, PMM1, PNPLA8, RPS2, SNAPIN, SP2, STK4, SYNE1, SYNE2, TEP1, TRANK1, TRAP1, TRAPPC12, TRMT2A, UFC1, WDTC1, ZMYM2, ZNF618, ZNF845
Column: EMS178742-supplement-Proteomics_Table_2.pdf-67-SNAP23

Genes (51): ABCF2, AGL, AHCYL1, AP2A1, AP2A2, AP2B1, BCAT2, BPNT1, CHD3, CLIC3, CTTN, CYTIP, DDX41, DGKA, FBXO11, GBF1, GLS, GSK3A, GSK3B, ILKAP, INTS4, LACTB2, LASP1, LCP2, MCUB, MNDA, NACC1, OSBPL5, PA2G4, PEX1, PHF6, PSTPIP2, RECQL, RFC1, SH3GL1, SKIC3, SMAD1, SMAD2, SMAD5, SP110, SSRP1, SUCLG1, THOP1, TNFSF14, TNIP1, UVSSA, WDR1, XPO1, XPO4, XPO5, ZNF808
Column: EMS178742-supplement-Proteomics_Table_2.pdf-68-CNBP

Genes (52): AAAS, AGO1, AHCTF1, ANK3, ARIH1, ARIH2, BABAM1, CRYL1, CTC1, CTSZ, DICER1, DNMT3A, EAF2, EVI5, FCSK, GCN1, GMPR2, IDH3G, MAP2K3, MCM3AP, MRPL11, MYOF, NBEAL1, NFKBIB, NR3C1, OAS3, OGA, PARP14, PAXIP1, PDHA1, PFAS, PLEKHF2, PNPLA6, PPP4R2, PTPN6, RPS4X, RSL1D1, SCFD1, SLC9A1, SNX6, SPCS2, SPTLC1, SSRP1, STARD7, TPK1, TRANK1, TRRAP, UBA6, UBR4, UTP20, VPS11, ZMYM4
Column: EMS178742-supplement-Proteomics_Table_2.pdf-70-MED13

Genes (52): ADISSP, ALDOA, APBB1IP, ARHGAP4, CAND1, CFL1, COPB1, CPT1A, DIAPH1, DIS3L2, DSP, ELAC2, ESYT1, EXOSC7, FEN1, FMNL1, GIMAP4, GOLGA3, HEATR5A, HNRNPL, HSP90AA1, ITPR1, ITPR2, ITPR3, LRRK2, LTBP1, MMS22L, NAPRT, NEK7, NLRC3, NNT, NUP188, OAS2, PDIA3, PLAA, PLCG2, RAB3GAP1, RIN1, RPA1, SCML4, SETDB1, SH3KBP1, SNX5, SPTAN1, THADA, THUMPD3, TRMT1L, TUBA1A, UBA2, UNC13D, WDR43, ZYX
Column: EMS178742-supplement-Proteomics_Table_2.pdf-73-MLLT4

Genes (52): ACAP2, ACOT2, ALDH1A1, ANKMY2, BRCC3, CCAR1, CLIC1, CLPB, COG7, CTBP2, DAPP1, DCP2, DDX46, DNM2, DSTN, EXOSC1, FAM120A, GP1BB, IPO9, ISCU, JAK3, KDM3A, LIMK1, LRCH3, LRP1, NAT10, NHERF1, NUP93, OARD1, PDS5A, PEX11B, PFKFB2, PML, POM121, PREX1, RANBP2, RASA2, RILPL2, SKIC2, SMAD4, SMG1, SYK, TBXAS1, TYMP, UPP1, URB1, USP16, VPS13C, XPO1, XPOT, XRN2, ZZEF1
Column: EMS178742-supplement-Proteomics_Table_2.pdf-74-TLN1

Genes (51): AKAP9, ALPK1, ARHGAP30, BLM, BOD1L1, CAPN2, CLIP1, COMT, CUL3, DAXX, DENND1B, DENND1C, DOCK2, EIF2AK2, ELP2, GIMAP4, GNL3, GOLGA4, IQSEC1, ITK, ITSN2, LIMD2, MECP2, MED14, METAP1, MYH9, NELFCD, NFKB2, NLRC3, NUP88, ODF2, PANK4, PDHA1, PITPNB, PMS2, PREX1, PRKG1, RPS6, SLC38A7, STAT6, TFIP11, TPP2, TRIM8, TRRAP, UBE2F, UBE2L3, VCAN, VPS37A, WDFY3, WDR44, XIAP
Column: EMS178742-supplement-Proteomics_Table_2.pdf-76-NCF2

Genes (52): ABCD3, ALDH7A1, ANXA11, AQR, ARL6IP4, CAND1, CBR1, CBX4, CHD3, CHD4, COMTD1, CTDP1, DIAPH1, DSTN, EXOSC9, FLNB, FOCAD, FSCN1, GAK, GBF1, GCN1, IAH1, IRAK3, KDM5A, KDM5C, KDM5D, MAP1S, MBNL1, METTL13, NCOA5, NELFA, NIBAN3, PIK3C2A, PPP2R5C, PREP, PRKCA, PRKCG, PSMD6, PTPN11, PTPN6, RANBP3, RIPOR1, RPRD2, SART1, STK10, TAB2, TBC1D2, TMPO, TRIM56, UPF1, VAC14, ZNF207
Column: EMS178742-supplement-Proteomics_Table_2.pdf-77-PRKCB

Genes (43): ADISSP, APBA2, ARL2BP, ATM, ATP6V1G1, BUD31, CERT1, CHM, CHML, DENND4C, DENND5B, DMXL1, DOCK7, DSN1, E4F1, EFHD2, EIF6, GMPR, GNPAT, GPX1, HDAC4, HMOX2, IQGAP2, LDAH, LRRK2, MCM3, MCM3AP, NCKIPSD, NFRKB, NOL9, NOP9, NSUN6, OTULINL, PRXL2B, RNF213, RUNX3, SEC24C, SIRT7, SS18L1, STX7, SVIL, SYNE2, TSR2
Column: EMS178742-supplement-Proteomics_Table_2.pdf-78-USP48

Genes (52): AARS1, ALOX5, CABIN1, CAPZB, CCP110, CHD4, CIAO2A, CLASP1, CLTC, CUL4B, DDX17, EPRS1, F13A1, FADD, FGD2, GAB2, GALK1, GNAI1, GNAI2, GNAI3, GP5, HSP90AB1, IMPDH2, IRF2BP1, KDM3B, LAT2, LRRK1, LYZ, MPO, MSH6, MYH10, MYH9, NDUFB9, PFAS, PLAAT3, PRKDC, RAB3GAP1, RNF7, RPS11, RPS5, RRP12, SPATA13, TANK, THOC2, TNIP2, TOR1AIP1, TRAPPC5, UBASH3A, VARS1, XPNPEP1, XPO5, ZNF276
Column: EMS178742-supplement-Proteomics_Table_2.pdf-79-ZW10

Genes (52): ACSL4, ADK, AKT2, ALDH2, AP1G2, APAF1, ARHGAP45, CAP1, CARS2, CCDC88B, CD48, CDK5RAP3, CLPB, COMMD5, CYBB, DDX42, DOCK6, DPM3, EHMT1, EIF1, GDI1, GM2A, HCFC1, HNRNPLL, JAK1, JMJD7, KARS1, LDHA, MAP4K1, MED9, MRPS27, OSGEP, PHB1, PLCB2, PMVK, PPA2, PPOX, PSMB10, PSMD13, RAB40B, RFC2, SACM1L, SCRIB, SLFN5, SRP68, STK26, SUGP2, TLN1, TNK2, VAV1, WDR6, ZNF808
Column: EMS178742-supplement-Proteomics_Table_2.pdf-80-TXNIP

Genes (51): ACAP2, ATM, ATP6V1B2, CLTC, DBN1, DDX39A, DGLUCY, DOCK9, ECI2, EIF4G3, EIPR1, EPHX2, EPS15, FHIP2A, FLNA, GNL1, GRK5, GRPEL1, GTF3C1, HNRNPL, HTATSF1, INO80E, LPXN, LRRC58, MAPK7, MAPKAPK2, MAPRE1, MATN2, MFN1, MICALL1, MPP1, NECAP1, OSBPL11, PCBP2, PHF12, PPP2R2A, PSMC6, PSME1, PTPN11, RANBP2, RASAL3, RBM15, RPS14, SCFD2, SDAD1, SHTN1, SRPK2, STAT3, SYMPK, VPS13B, XRCC5
Column: EMS178742-supplement-Proteomics_Table_2.pdf-81-UFL1

Genes (51): ACIN1, ALDOA, ALKBH8, ANAPC5, ARHGEF1, ASH2L, ATRIP, CASP8, CCR6, CEBPB, CLIC2, CTPS2, EP400, ERBIN, FLNA, FTO, FUBP3, HAT1, HNRNPL, ILKAP, INTS2, ITGB2, KIF1B, KLHL36, L2HGDH, METTL6, MYLK, NAA25, NBEAL2, PLEKHF1, PPIP5K2, PSMC6, PSTPIP2, RAB44, RNF213, SCAF11, SEC23A, SEC23B, SGK3, SRPK1, TAP2, TBC1D9B, TDP1, UBN1, VAV1, VAV3, VPS52, WASHC5, WDR6, XPOT, ZHX2
Column: EMS178742-supplement-Proteomics_Table_2.pdf-82-CLIC4

Genes (52): ABCE1, ACAD9, ACSL1, ARHGEF1, BIN1, BZW1, CSRP1, DIS3, EEA1, EPHX4, GRSF1, HNRNPM, INPP4A, ITGB2, KBTBD11, KDM3B, MAP3K20, MAP3K5, MCCC2, MCMBP, MYBBP1A, NAIP, NPAT, NUP107, PACS2, PIP5K1C, PPP1CA, PYHIN1, RANBP1, RASA2, RAVER1, RPL37A, RSBN1, SENP6, SEPTIN9, SERPINA1, SLC12A9, SLFN5, SMARCA2, SPAST, SPTBN1, SRC, SUPT16H, SYDE1, SYNE1, SZT2, TBC1D13, TBC1D31, TBXAS1, TGFB1, TRRAP, WDR26
Column: EMS178742-supplement-Proteomics_Table_2.pdf-83-RNGTT

Genes (52): APAF1, AREL1, ARHGEF1, ARHGEF10L, ASAP1, BLTP1, CBR3, CDC42, CDKN2AIP, CENPB, CMPK2, CPSF4, CYLD, DCUN1D4, DNAJC2, EML2, FBXO4, GPATCH8, HNRNPH1, ILKAP, INTS4, ITPRID2, LSM7, MCM3AP, METAP1, METTL13, MVB12B, NDRG3, NEK1, NF1, ORC1, PIAS4, PLBD1, PSMD10, PTBP1, PUM3, PUSL1, RAC1, RAC2, RANBP9, RHOG, RNF14, RNF213, RXRA, SASH3, TRIP11, UBE2A, UFD1, USP9X, USP9Y, VCP, WASHC4
Column: EMS178742-supplement-Proteomics_Table_2.pdf-84-INF2

Genes (50): AIMP2, AP1G1, AP3B1, ATG3, CAMK2G, CAMK4, CASP1, CCT5, CFL1, CORO1A, CPSF2, CPSF3, CTSD, DENND4A, DHX32, EEF1D, FAM117B, FHOD1, GCN1, GP5, HUWE1, IPO7, KHDC4, LIMS1, LIMS2, METTL16, MRPL37, MYBBP1A, MYH9, PAPSS1, PIK3C2A, PKM, PLCB2, PLXNC1, POLD1, PUM3, RNH1, RPRD1B, SDE2, SEC13, SFSWAP, SON, SORBS3, SZT2, TAF5, TUT4, UPF1, VPS4B, WDR59, ZFYVE26
Column: EMS178742-supplement-Proteomics_Table_2.pdf-86-DSTN

Paper: PMC7614775 (part 1 of 6)
